Source: Rummagene, which extracts columns of genes from supplementary tables. Genes are given as human symbols even where the study used another organism, and not in the table's order.

Genes (8): ITGA6, DPP4, KRT14, KRT10, AR, CRNN, PECAM1, PTPRC
Column: v1.xml-TABLE_3-IHC

Genes (28): TGM5, SPRR3, SPRR2G, SPRR2A, IVL, TP63, ACTA2, DSG3, SPINK7, KLK3, CRNN, KRT6A, KRT14, DSG4, KRT18, AR, KRT4, SPINK5, KRT10, S100A9, KRT1, SPRR1A, S100A8, SPRR1B, KRT6B, RPL27, RPTN, FLG
Column: v1.xml-TABLE_4-Gene

Paper: PMC5580247
